Source: Rummagene, which extracts columns of genes from supplementary tables. Genes are given as human symbols even where the study used another organism, and not in the table's order.

Genes (13): MT-ND4L, MT-CO1, MT-CO2, MT-ND3, MT-ATP6, MT-ND1, MT-CYB, MT-ND2, MT-ATP8, MT-ND4, MT-ND5, MT-ND6, MT-CO3
Column: 1471-2164-15-32-S5.xlsx-Mitochondrial_genes-ID
Caption: model for each alignment according to the Akaike information criterion and Bayesian information criterion [2**5**]  Additional file 5Phylogenetic results of each of the 5,116 nuclear genes and 13 mitochondrial genes, including selected best models, consensus trees and bootstrap values  Click here for file

Paper: PMC3898070
